Paper: PMC6257058
Source: Rummagene, which extracts columns of genes from supplementary tables. Genes are given as human symbols even where the study used another organism, and not in the table's order.

Column: cln-73-756s.nxml--Genes
Caption: (RET) proto-oncogene, genes encoding transmembrane protein 127 (TMEM127) and MYC-associated factor X (MAX) 6,40,41 (**Table 3**)  Frequency of germline mutations in 519 adults with PPGLs and risk of malignancy (42)Cluster 1VHLSDHBSDHDSDHCCluster 2RETNF1
Genes (6): NF1 RET SDHB SDHC SDHD VHL
